Paper: PMC7692499 (part 7 of 14)
Gene lists read by software from the paper's tables and supplementary files (Rummagene). Names were converted to human gene symbols, whatever the organism studied; row order is not kept.

Column: 41598_2020_77777_MOESM1_ESM.xlsx-Supplementary_Table_3-Unnamed_431
Caption: The 20**1**  Supplementary tables
Genes (43): TMEM97, XRCC2, TUBGCP2, PSENEN, ATP6V0A1, CHI3L1, BMP2, MOV10, RAD54L, B4GALT2, RIT1, TP53, DST, CDCA2, CCNB2, ABCD3, PTPN6, BCL10, WDR37, ABI1, HR, RER1, GNAI3, KIF3C, NEGR1, RRM2, SRXN1, TYRO3, TSPO, BCL2L2, AKR1A1, DOCK9, SMOC1, CAPZB, IDI1, POLR1D, RICTOR, MRTO4, ITPK1, DTNB, L1CAM, CYCS, BUB3

Column: 41598_2020_77777_MOESM1_ESM.xlsx-Supplementary_Table_3-Unnamed_432
Caption: The 20**1**  Supplementary tables
Genes (48): KCNIP2, CAPZB, ATP6V1E1, B4GALT2, PTPN6, TYMS, PES1, CDC6, POLQ, DLG4, MTF2, GUCY1A1, RABEP1, BCL10, NCOA7, DST, ABI1, BMP2, PPP1R8, YWHAB, BCL2L2, SMC4, NOTCH2, HDAC1, NCSTN, SERBP1, RER1, GOT1, SGMS1, LCAT, RIPK2, SRXN1, NDUFB8, MRTO4, IGFBP2, GNAI3, BUB3, XRCC2, EVI5, ATP6V1H, MDK, DTNB, CHI3L1, GPR132, SLC25A28, DOCK9, CCNE1, POLR1D

Column: 41598_2020_77777_MOESM1_ESM.xlsx-Supplementary_Table_3-Unnamed_433
Caption: The 20**1**  Supplementary tables
Genes (33): CCNB2, WASF2, ABI1, MDK, F2RL1, DOCK9, L1CAM, CHI3L1, ELOA, HMMR, NEGR1, GNAI3, RAD54L, NUMA1, CDCA2, CDKAL1, COL3A1, CCR1, HR, HDAC1, PSMB2, PLAT, MAPK8IP2, PES1, NCOA7, TUBGCP2, HKDC1, SNAP91, SF3A3, GCNT2, BUB3, HS3ST1, CYCS

Column: 41598_2020_77777_MOESM1_ESM.xlsx-Supplementary_Table_3-Unnamed_434
Caption: The 20**1**  Supplementary tables
Genes (38): HS3ST1, SHC3, MOV10, TLE3, CXCR4, AURKA, DOP1A, GABBR1, TMEM97, TYMS, B4GALT2, CLP1, UBE2I, HEY1, GOT1, LCAT, H2AX, POLQ, TYRO3, CCNB2, XRCC2, MRTO4, IGFBP2, KIF5C, DOCK9, AKR1A1, BCL10, ITPK1, DTL, BIRC5, VASP, DST, BUB3, CDKAL1, SLC25A28, FSTL1, EZH1, GNAI3

Column: 41598_2020_77777_MOESM1_ESM.xlsx-Supplementary_Table_3-Unnamed_435
Caption: The 20**1**  Supplementary tables
Genes (43): NLGN2, ATP6V1E1, AURKB, NFYC, HS3ST1, DOCK9, CDCA2, SERTAD3, TYRO3, ELOA, POLR1D, SMOC1, BUB3, PPP1R8, DBT, PES1, ABI1, ARHGDIG, NCOA7, PLAT, MDK, CYCS, ITPK1, HR, FSTL1, CCR1, L1CAM, RER1, HDAC5, TP53, DLG4, CYBB, HDAC1, B4GALT2, FGF13, RBP1, XRCC2, DLG5, HYCC2, NDUFB8, CAPZB, RIPK2, POLQ

Column: 41598_2020_77777_MOESM1_ESM.xlsx-Supplementary_Table_3-Unnamed_436
Caption: The 20**1**  Supplementary tables
Genes (43): DOP1A, MRTO4, EVI5, CYBB, DTL, BUB3, SPRY4, XRCC2, ABI1, TGFB1, DOCK9, ELOA, DLG5, DAP, KCNIP2, SERTAD3, PSENEN, NUMA1, CENPA, HS3ST1, VASP, GNAI3, RICTOR, DBT, BCL2L2, ITPK1, SLC25A28, NDUFB8, PES1, AAAS, WASF2, GOT1, ABCD3, TMEM97, UBE2I, NLGN2, ATP6V1H, NCOA7, HDAC5, E2F7, ATP6V1E1, ID4, PLK1

Column: 41598_2020_77777_MOESM1_ESM.xlsx-Supplementary_Table_3-Unnamed_437
Caption: The 20**1**  Supplementary tables
Genes (28): PSMB2, NCOA7, KCNIP2, PES1, HMMR, FSTL1, PLAT, CYCS, NLGN2, NUMA1, RAD54L, TMEM97, ELOA, SGMS1, HDAC1, GABBR1, CCNB2, CLP1, FGF13, GNAI3, HR, TYMS, CDKAL1, SLC25A28, DOCK9, BCL10, CDCA2, IGFBP2

Column: 41598_2020_77777_MOESM1_ESM.xlsx-Supplementary_Table_3-Unnamed_438
Caption: The 20**1**  Supplementary tables
Genes (43): SGMS1, TP53, WASF2, CYCS, WDR37, AURKB, ARHGDIG, NUMA1, H2AX, DST, SCP2, STAM, PSMB2, SRXN1, TLX1, TMEM97, HR, MAPK9, NDUFB8, PLK1, RICTOR, DTNB, CYBB, CAPZB, NFYC, PES1, HKDC1, RER1, HEY1, GOT1, ATP6V1E1, PPP1R8, AAAS, SHC3, ITPK1, PLAT, GNAI3, FSTL1, SLC25A28, MAPK8IP2, TGFB1, CCR1, DTL

Column: 41598_2020_77777_MOESM1_ESM.xlsx-Supplementary_Table_3-Unnamed_439
Caption: The 20**1**  Supplementary tables
Genes (63): NLGN2, HKDC1, NEGR1, MAPK8IP2, STAM, GABBR1, ATP6V1E1, TLE3, KCNIP2, AAAS, KIF5C, PTPN6, HEY1, BIRC5, WDR37, CDC6, CENPA, GNAI3, CYBB, RAD54L, TP53, SRXN1, EVI5, PLAT, RABEP1, HR, MAPK9, POLQ, MADD, ETHE1, RER1, ABI1, EPB41, CYCS, CLP1, PPP1R8, CCR1, ELOA, AKT2, SF3A3, IDI1, E2F7, DOCK9, RRM2, NCSTN, PSMB2, CDKAL1, ATP6V0A1, ID4, RICTOR, SGMS1, SLC25A28, TUBB, BMP2, CAPZB, TMEM97, KIF18A, IGFBP2, LCAT, UBE2I, NCOA7, ABCD3, HK2

Column: 41598_2020_77777_MOESM1_ESM.xlsx-Supplementary_Table_3-Unnamed_440
Caption: The 20**1**  Supplementary tables
Genes (33): KIF3C, SRXN1, ABCD3, TGFB1, GNAI3, RAD54L, MRTO4, RABEP1, SLC25A28, SDC1, BCL2L2, SHC3, KIF18A, L1CAM, CDKAL1, ATP6V1E1, HDAC1, XRCC2, POLQ, CYCS, TMEM97, ABI1, RBP1, IGFBP2, E2F7, GABBR1, MTF2, FGF13, NDUFB8, MOV10, RRM2, KIF5C, PES1

Column: 41598_2020_77777_MOESM1_ESM.xlsx-Supplementary_Table_3-Unnamed_441
Caption: The 20**1**  Supplementary tables
Genes (53): L1CAM, BMP2, NUMA1, RIPK2, CCNB2, PCNA, TSPO, YWHAB, DLG4, RRM2, ELOA, BUB3, DOCK9, HS3ST1, HKDC1, PPP1R8, NCOA7, AURKB, TLE3, GABBR1, NOTCH2, PLK1, MOV10, CDC6, EVI5, STEAP3, ASPM, NCSTN, WASF2, LCAT, POLQ, NLGN2, WDR37, HDAC5, CYBB, MRTO4, ATP6V1H, CDCA2, ARHGDIG, PES1, HR, ATP6V1E1, RER1, SERBP1, IDI1, GOT1, BCL2L2, VASP, ABCD3, MDK, NEK2, DTL, MTF2

Column: 41598_2020_77777_MOESM1_ESM.xlsx-Supplementary_Table_3-Unnamed_442
Caption: The 20**1**  Supplementary tables
Genes (48): HR, FGF13, CDKAL1, CDCA2, ARHGDIG, GNAI3, BCL2L2, HEY1, STAM, DST, AKT2, L1CAM, CLP1, SF3A3, CYBB, ATP6V1H, HS3ST1, MRTO4, AAAS, RIT1, RRM2, ATRX, TLE3, DLG5, GOT1, HKDC1, PES1, KCNIP2, PLAT, GCNT2, CCR1, ABI1, AKR1A1, FSTL1, PCNA, TYMS, TGFB1, YWHAB, SRXN1, PPP1R8, TP53, DLG4, WDR37, BMP2, NDUFB8, TSPO, MAPK9, NEGR1

Column: 41598_2020_77777_MOESM1_ESM.xlsx-Supplementary_Table_3-Unnamed_443
Caption: The 20**1**  Supplementary tables
Genes (38): PPP1R8, YWHAB, CDCA2, NDUFB8, DOCK9, ABCD3, CCR1, LCAT, VASP, GABBR1, MRTO4, PES1, BCL2L2, NLGN2, ARHGDIG, TYMS, AAAS, ATP6V1H, RAD54L, AURKB, GNAI3, FSTL1, TP53, SGMS1, HR, KCNIP2, SMOC1, HMMR, MOV10, IGFBP2, BUB3, NUMA1, PLAT, ABI1, DTL, SRXN1, POLQ, TMEM97

Column: 41598_2020_77777_MOESM1_ESM.xlsx-Supplementary_Table_3-Unnamed_444
Caption: The 20**1**  Supplementary tables
Genes (38): B4GALT2, RAD54L, PLAT, PPP1R8, PCLAF, HDAC5, KIF5C, DLG4, ATP6V1H, DTNB, KCNIP2, ITPK1, MTF2, MRTO4, CCR1, CYCS, PCNA, DLG5, NFYC, CAPZB, HDAC1, ID4, TGFB1, HK2, AAAS, ABCB9, TMEM97, PES1, ABI1, NUMA1, CDCA2, GOT1, STAM, SERTAD3, ATP6V1E1, UROS, ABCD3, FSTL1

Column: 41598_2020_77777_MOESM1_ESM.xlsx-Supplementary_Table_3-Unnamed_445
Caption: The 20**1**  Supplementary tables
Genes (38): PCLAF, MAPK8IP2, L1CAM, STAM, PPP1R8, SHC3, KCNIP2, RER1, PTPN6, POLQ, GABBR1, NEGR1, ASPM, FSTL1, BUB3, SERBP1, SPRY4, CDKAL1, MTF2, NUMA1, HR, NLGN2, HK2, PSMB2, AKR1A1, BMP2, HS3ST1, MOV10, VASP, MRTO4, NCOA7, DTNB, EVI5, AAAS, CAPZB, SF3A3, CCNB2, GCNT2

Column: 41598_2020_77777_MOESM1_ESM.xlsx-Supplementary_Table_3-Unnamed_446
Caption: The 20**1**  Supplementary tables
Genes (28): BUB3, ID4, BCL2L2, EPB41, SF3A3, AAAS, RBL1, CDKAL1, CYBB, PSMB2, HEY1, PLAT, ELOA, ABCD3, HKDC1, GABBR1, ATP6V0A1, RAD54L, NCOA7, NLGN2, GCNT2, KCNIP2, NUMA1, HS3ST1, PTPN6, DLG4, SLC25A28, PCLAF

Column: 41598_2020_77777_MOESM1_ESM.xlsx-Supplementary_Table_3-Unnamed_447
Caption: The 20**1**  Supplementary tables
Genes (43): PPP1R8, UBE2I, TMEM97, VASP, TP53, SNAP91, GNAI3, PLAT, L1CAM, SMC4, RRM2, HDAC5, DBT, CDKAL1, CYCS, AAAS, POSTN, HDAC1, CHI3L1, B4GALT2, KIF5C, ABCD3, ITPK1, TLX1, TYRO3, DAP, CHEK1, GCNT2, DTL, SLC25A28, ATP6V0A1, GOT1, EVI5, EPB41, DOCK9, CAPZB, BMP2, SF3A3, DST, MADD, TYMS, PES1, SRXN1

Column: 41598_2020_77777_MOESM1_ESM.xlsx-Supplementary_Table_3-Unnamed_448
Caption: The 20**1**  Supplementary tables
Genes (43): ABCD3, NUMA1, AKT2, DOCK9, DLG4, MRTO4, GOT1, PPP1R8, CLP1, GCNT2, AAAS, ATP6V1H, MOV10, HDAC1, RICTOR, PCLAF, MTF2, MDK, SLC25A28, DLG5, ITPK1, DTNB, GUCY1A1, SERBP1, EVI5, RAD54L, IGFBP2, HEY1, E2F7, SHC3, XRCC2, TMEM97, KCNIP2, PLAT, TYRO3, EPB41, EZH1, HR, AKR1A1, B4GALT2, DST, NLGN2, TGFB1

Column: 41598_2020_77777_MOESM1_ESM.xlsx-Supplementary_Table_3-Unnamed_449
Caption: The 20**1**  Supplementary tables
Genes (43): FSTL1, MDK, KIF3C, POLR1D, BCL2L2, SERTAD3, BUB3, TLE3, SHC3, LCAT, PES1, EZH1, GNAI3, ID4, TP53, COL3A1, TMEM97, DTL, ABCD3, CYBB, NLGN2, TGFB1, GABBR1, RBP1, MDH1, HDAC5, ARHGDIG, SMC4, L1CAM, FGF13, HKDC1, PLAT, NCOA7, SGMS1, EVI5, PSENEN, DST, ABI1, WDR37, MRTO4, ATRX, RAD54L, PSMB2

Column: 41598_2020_77777_MOESM1_ESM.xlsx-Supplementary_Table_3-Unnamed_450
Caption: The 20**1**  Supplementary tables
Genes (38): PES1, PCNA, UBE2I, HR, AURKA, DLG4, FGF13, TP53, RICTOR, CDKAL1, CDCA2, POLR1D, AKT2, ID4, SF3A3, VASP, RABEP1, RAD54L, NUMA1, NCOA7, RBP1, NOTCH2, RBL1, MRTO4, ITPK1, AKR1A1, AAAS, GABBR1, CYCS, IGFBP2, ATP6V1E1, CCR1, FSTL1, RIPK2, SNAP91, PSMB2, CAPZB, B4GALT2

Column: 41598_2020_77777_MOESM1_ESM.xlsx-Supplementary_Table_3-Unnamed_451
Caption: The 20**1**  Supplementary tables
Genes (28): MOV10, XRCC2, SMOC1, NCOA7, ABI1, ATP6V1E1, DLG4, ID4, NLGN2, ETHE1, KCNIP2, HDAC5, PCLAF, MRTO4, CCR1, TP53, BCL2L2, B4GALT2, SGMS1, ABCB9, POLQ, FGF13, PLAT, ABCD3, LCAT, CDCA2, TMEM97, TUBB

Column: 41598_2020_77777_MOESM1_ESM.xlsx-Supplementary_Table_3-Unnamed_452
Caption: The 20**1**  Supplementary tables
Genes (43): PLAT, CCR1, DOP1A, WASF2, CHEK1, GABBR1, POLQ, TMEM97, PCNA, NDUFB8, EVI5, DTL, BMP2, TUBGCP2, COL3A1, B4GALT2, RICTOR, CDKAL1, SLC25A28, RAD54L, HS3ST1, PPP1R8, BCL2L2, CHI3L1, KIF3C, RABEP1, MTF2, ATRX, ABI1, PES1, TSPO, GNAI3, HR, DOCK9, TLX1, SCP2, L1CAM, KCNIP2, ITPK1, NEGR1, MDH1, VASP, AAAS

Column: 41598_2020_77777_MOESM1_ESM.xlsx-Supplementary_Table_3-Unnamed_453
Caption: The 20**1**  Supplementary tables
Genes (28): MAPK8IP2, RAD54L, VASP, TLE3, CDKAL1, SRXN1, ABI1, GNAI3, HK2, CDCA2, TMEM97, PLK1, GABBR1, NCOA7, ITPK1, IGFBP2, GOT1, DOCK9, SMOC1, HR, PES1, SERTAD3, DNAJC12, MRTO4, RICTOR, TP53, KCNIP2, YWHAB

Column: 41598_2020_77777_MOESM1_ESM.xlsx-Supplementary_Table_3-Unnamed_454
Caption: The 20**1**  Supplementary tables
Genes (43): IGFBP2, DST, NDUFB8, SHC3, ITPK1, CYCS, ATRX, SGMS1, DTNB, TGFB1, DLG5, CAPZB, DNAJC12, PTTG1, EVI5, TYMS, PES1, LCAT, MDK, DOCK9, PCLAF, MAPK8IP2, MRTO4, PTPN6, TP53, HK2, AKT2, SPRY4, CLP1, CDCA2, ARHGDIG, EPB41, PPP1R8, DAP, ABCD3, ABI1, GABBR1, GCNT2, GNAI3, SERTAD3, L1CAM, STAM, BUB3

Column: 41598_2020_77777_MOESM1_ESM.xlsx-Supplementary_Table_3-Unnamed_455
Caption: The 20**1**  Supplementary tables
Genes (48): HEY1, KCNIP2, NLGN2, FSTL1, ABI1, DOCK9, HS3ST1, F2RL1, CCR1, GCNT2, SF3A3, BCL10, PSMB2, IGFBP2, SLC25A28, CDKAL1, AURKA, TYMS, HDAC1, GUCY1A1, KIF3C, CDC6, L1CAM, MTF2, LCAT, GOT1, YWHAB, HDAC5, TGFB1, SMC4, NEK2, DBT, RBL1, NCOA7, PLK1, RIPK2, CLP1, SRXN1, DST, B4GALT2, SERBP1, NOTCH2, SGMS1, PLAT, EVI5, SMOC1, WDR37, MOV10

Column: 41598_2020_77777_MOESM1_ESM.xlsx-Supplementary_Table_3-Unnamed_456
Caption: The 20**1**  Supplementary tables
Genes (33): HDAC1, CDC6, RAD54L, TYMS, TUBB, KCNIP2, ABI1, BCL10, PPP1R8, IGFBP2, NLGN2, SMOC1, NCOA7, ATP6V1E1, NOTCH2, UROS, BUB3, CYCS, PES1, RICTOR, MDK, PLAT, B4GALT2, GOT1, MRTO4, EVI5, SERTAD3, RBL1, ARHGDIG, NUMA1, EPB41, DLG4, CDCA2

Column: 41598_2020_77777_MOESM1_ESM.xlsx-Supplementary_Table_3-Unnamed_457
Caption: The 20**1**  Supplementary tables
Genes (48): MTF2, CYCS, DLG5, CHI3L1, DOP1A, WDR37, RER1, STAM, E2F7, DOCK9, ASPM, FSTL1, PCNA, NEGR1, MRTO4, IGFBP2, FGF13, KCNIP2, H2AX, KIF1B, POLQ, TYRO3, ETHE1, L1CAM, PLK1, GNAI3, HEY1, TLX1, TGFB1, HS3ST1, HKDC1, KIF18A, HDAC1, PSMB2, ABCD3, LCAT, PES1, DTL, ATP6V1E1, B4GALT2, CDC6, MDK, ABI1, ATP6V0A1, CDCA2, F2RL1, GOT1, TSPO

Column: 41598_2020_77777_MOESM1_ESM.xlsx-Supplementary_Table_3-Unnamed_458
Caption: The 20**1**  Supplementary tables
Genes (28): SLC25A28, CYCS, CCR1, FGF13, DST, FSTL1, PLAT, SF3A3, TUBGCP2, TMEM97, B4GALT2, GNAI3, SCP2, STAM, KCNIP2, TYRO3, PES1, IGFBP2, BCL2L2, IDI1, TP53, DTL, SRXN1, POLQ, L1CAM, DBT, NLGN2, CDCA2

Column: 41598_2020_77777_MOESM1_ESM.xlsx-Supplementary_Table_3-Unnamed_459
Caption: The 20**1**  Supplementary tables
Genes (38): DST, ABCD3, IGFBP2, PCLAF, CCNB2, PLAT, ATP6V1E1, PES1, RICTOR, HS3ST1, FGF13, MRTO4, GNAI3, L1CAM, EVI5, SGMS1, HR, BMP2, DTL, NLGN2, VASP, GABBR1, BUB3, FSTL1, UBE2I, RAD54L, TGFB1, PCNA, CYBB, SERTAD3, BCL2L2, LCAT, ATRX, SMC4, CHI3L1, B4GALT2, PPP1R8, TUBGCP2

Column: 41598_2020_77777_MOESM1_ESM.xlsx-Supplementary_Table_3-Unnamed_460
Caption: The 20**1**  Supplementary tables
Genes (33): SMC4, PSMB2, GCNT2, DOCK9, CCNB2, VASP, POLQ, TMEM97, RICTOR, OAT, IGFBP2, PES1, RAD54L, NDUFB8, PLK1, SRXN1, UROS, CHEK1, BUB3, CCR1, ATRX, E2F7, TP53, L1CAM, AAAS, ID4, PCLAF, GNAI3, ETHE1, ARHGDIG, EPB41, ATP6V1H, SPRY4

Column: 41598_2020_77777_MOESM1_ESM.xlsx-Supplementary_Table_3-Unnamed_461
Caption: The 20**1**  Supplementary tables
Genes (43): NUMA1, CYCS, CCR1, HKDC1, DLG4, AAAS, SLC25A28, ARHGDIG, E2F7, AKR1A1, SMOC1, ELOA, POLR1D, BUB3, PSMB2, HS3ST1, IGFBP2, BIRC5, TP53, POLQ, MRTO4, GNAI3, DBT, VASP, HR, ABI1, CDKAL1, DST, RIPK2, DOCK9, HMMR, GABBR1, PPP1R8, NEGR1, KCNIP2, DTL, ABCD3, TYRO3, HK2, YWHAB, CDCA2, B4GALT2, BCL2L2

Column: 41598_2020_77777_MOESM1_ESM.xlsx-Supplementary_Table_3-Unnamed_462
Caption: The 20**1**  Supplementary tables
Genes (53): DLG5, ATP6V1H, SERTAD3, NLGN2, MRTO4, AURKA, MOV10, TUBGCP2, MAPK8IP2, DBT, CHEK1, WASF2, SLC25A28, ABI1, GOT1, GNAI3, RBP1, DLG4, ATRX, SGMS1, DOCK9, BCL2L2, TGFB1, SF3A3, CDCA2, FSTL1, GCNT2, PLAT, MDK, CDKAL1, PEF1, ASPM, SCP2, IGFBP2, CYBB, AKR1A1, B4GALT2, AKT2, PCNA, HR, NCOA7, ATP6V1E1, XRCC2, BUB3, CENPA, AURKB, ABCD3, RIPK2, HDAC5, L1CAM, BCL10, E2F7, UBE2I

Column: 41598_2020_77777_MOESM1_ESM.xlsx-Supplementary_Table_3-Unnamed_463
Caption: The 20**1**  Supplementary tables
Genes (48): NDUFB8, PTTG1, MRTO4, TMEM97, FGF13, CHEK1, CLP1, ID4, AAAS, GNAI3, RER1, HK2, AKR1A1, EPB41, EVI5, FSTL1, RBP1, SMOC1, AURKA, UROS, DBT, PCLAF, HKDC1, POSTN, HR, SMC4, PLK1, HOPX, GABBR1, SHC3, COL3A1, BMP2, BUB3, SERTAD3, ABI1, ABCD3, GUCY1A1, RABEP1, TLE3, BCL2L2, TP53, NEK2, SRXN1, NUMA1, MDK, DST, NCOA7, ATRX

Column: 41598_2020_77777_MOESM1_ESM.xlsx-Supplementary_Table_3-Unnamed_464
Caption: The 20**1**  Supplementary tables
Genes (53): NOTCH2, ID4, YWHAB, ETHE1, EVI5, BCL10, RICTOR, DTNB, XRCC2, DST, SLC25A28, IGFBP2, LCAT, ABCB9, TRIB1, SMC4, CAPZB, B4GALT2, MTF2, H2AX, UROS, MDH1, PLAT, SERBP1, HKDC1, KIF1B, RER1, ASPM, DOCK9, PEF1, NEGR1, GCNT2, CLP1, L1CAM, NLGN2, CCNE1, AAAS, COL3A1, PLK1, TYMS, PPP1R8, HK2, POLQ, TLX1, SHC3, SCP2, ATRX, MRTO4, SMOC1, HMMR, TGFB1, CDC6, FOXM1

Column: 41598_2020_77777_MOESM1_ESM.xlsx-Supplementary_Table_3-Unnamed_465
Caption: The 20**1**  Supplementary tables
Genes (33): ATP6V1H, ID4, FGF13, MRTO4, SRXN1, MOV10, DBT, KCNIP2, BMP2, ABCD3, TP53, TMEM97, PTTG1, ITPK1, GOT1, PTPN6, RRM2, NDUFB8, GABBR1, NUMA1, PES1, NLGN2, MAPK8IP2, GNAI3, CCNB2, SGMS1, NOTCH2, UROS, TYMS, BUB3, RAD54L, RABEP1, KIF3C

Column: 41598_2020_77777_MOESM1_ESM.xlsx-Supplementary_Table_3-Unnamed_466
Caption: The 20**1**  Supplementary tables
Genes (43): ID4, ATP6V0A1, TMEM97, CDKAL1, VASP, RRM2, DOCK9, HYCC2, GOT1, PES1, BCL2L2, SLC25A28, CYCS, PSENEN, GUCY1A1, TGFB1, RICTOR, EZH1, TLX1, ABI1, WDR37, HKDC1, HDAC1, SF3A3, NEGR1, CDC6, NUMA1, E2F7, ABCD3, MOV10, PCLAF, PPP1R8, RAD54L, AAAS, PSMB2, DTL, STAM, NOTCH2, POLQ, GABBR1, CYBB, CCR1, NCOA7

Column: 41598_2020_77777_MOESM1_ESM.xlsx-Supplementary_Table_3-Unnamed_467
Caption: The 20**1**  Supplementary tables
Genes (53): PTPN6, COL3A1, PCLAF, RIT1, HKDC1, CCNE1, GNAI3, TLX1, AURKA, POLQ, AAAS, ATP6V1E1, CYCS, E2F7, TP53, DAP, RAD54L, ATP6V1H, NEGR1, KCNIP2, RIPK2, PLAT, POLR1D, XRCC2, B4GALT2, MTF2, BCL2L2, CDCA2, CYBB, PES1, TYRO3, CCR1, HDAC1, CAPZB, PSMB2, NUMA1, DLG4, HK2, ATP6V0A1, GCNT2, PPP1R8, UROS, STAM, DOCK9, UBE2I, RICTOR, MAPK9, VASP, ID4, GABBR1, SPRY4, F2RL1, ABI1

Column: 41598_2020_77777_MOESM1_ESM.xlsx-Supplementary_Table_3-Unnamed_468
Caption: The 20**1**  Supplementary tables
Genes (38): NUMA1, PCNA, TYRO3, SMC4, GOT1, PTTG1, ATP6V1H, PCLAF, CCR1, ETHE1, TMEM97, TLE3, CYCS, MOV10, DTL, ARHGDIG, H2AX, L1CAM, WASF2, CAPZB, SNAP91, FOXM1, EPB41, ABCD3, NFYC, TYMS, HKDC1, DNAJC12, DLG4, SPRY4, DST, PES1, POLQ, ITPK1, MRTO4, AKR1A1, KCNIP2, CDCA2

Column: 41598_2020_77777_MOESM1_ESM.xlsx-Supplementary_Table_3-Unnamed_469
Caption: The 20**1**  Supplementary tables
Genes (43): TLX1, HDAC5, ITPK1, WASF2, CCR1, NOTCH2, NEGR1, HYCC2, PPP1R8, ELOA, RICTOR, DST, VASP, DLG4, DTNB, SF3A3, HS3ST1, UBE2I, TP53, XRCC2, SMOC1, E2F7, DLG5, SGMS1, ABCD3, GOT1, TSPO, DAP, TMEM97, GPR132, KIF3C, TUBB, BCL2L2, DBT, POLR1D, BUB3, ABCB9, RBL1, PSMB2, SLC25A28, CDCA2, TYMS, UROS

Column: 41598_2020_77777_MOESM1_ESM.xlsx-Supplementary_Table_3-Unnamed_470
Caption: The 20**1**  Supplementary tables
Genes (28): CYBB, STAM, GNAI3, NLGN2, IDI1, EVI5, NDUFB8, UBE2I, ATRX, GOT1, SF3A3, SRXN1, DLG5, AAAS, FGF13, RAD54L, NCOA7, B4GALT2, RICTOR, DBT, DOCK9, CDKAL1, VASP, HMMR, ITPK1, FSTL1, HR, NUMA1

Column: 41598_2020_77777_MOESM1_ESM.xlsx-Supplementary_Table_3-Unnamed_471
Caption: The 20**1**  Supplementary tables
Genes (48): ARHGDIG, SERTAD3, ATP6V1E1, HS3ST1, MRTO4, CCNB2, BUB3, CDCA2, TMEM97, RIPK2, NCOA7, NFYC, SLC25A28, BCL10, CDC20, ABI1, CYBB, B4GALT2, RER1, KIF1B, SNAP91, LCAT, BCL2L2, PSMB2, PEF1, ETHE1, STEAP3, NLGN2, CCR1, POLQ, SRXN1, PPP1R8, CAPZB, F2RL1, NDUFB8, TSPO, GABBR1, CYCS, RAD54L, SMOC1, STAM, GNAI3, DBT, DLG5, PLAT, IDI1, IGFBP2, L1CAM

Column: 41598_2020_77777_MOESM1_ESM.xlsx-Supplementary_Table_3-Unnamed_472
Caption: The 20**1**  Supplementary tables
Genes (28): ELOA, HR, CCR1, PCLAF, FSTL1, KCNIP2, RAD54L, ABCB9, XRCC2, IDI1, DST, DOCK9, CENPA, SF3A3, BUB3, VASP, ATP6V0A1, CYBB, GABBR1, HEY1, AAAS, ATP6V1E1, TMEM97, PPP1R8, SGMS1, UROS, NEGR1, TYRO3

Column: 41598_2020_77777_MOESM1_ESM.xlsx-Supplementary_Table_3-Unnamed_473
Caption: The 20**1**  Supplementary tables
Genes (28): ITPK1, TYMS, HDAC1, DOCK9, LCAT, RICTOR, NLGN2, ABCD3, PCLAF, CYBB, HR, VASP, BUB3, KCNIP2, PES1, MRTO4, L1CAM, CDKAL1, SRXN1, NCOA7, NDUFB8, TP53, KIF3C, SLC25A28, TMEM97, NOTCH2, GABBR1, ATP6V1E1

Column: 41598_2020_77777_MOESM1_ESM.xlsx-Supplementary_Table_3-Unnamed_474
Caption: The 20**1**  Supplementary tables
Genes (28): CDCA2, PES1, B4GALT2, IGFBP2, RICTOR, SLC25A28, STAM, AAAS, SERTAD3, HYCC2, AURKA, NEGR1, ID4, ITPK1, GNAI3, KIF3C, CCR1, TMEM97, MRTO4, ATP6V1E1, RAD54L, SRXN1, ELOA, VASP, TYMS, AKT2, NDUFB8, SF3A3

Column: 41598_2020_77777_MOESM1_ESM.xlsx-Supplementary_Table_3-Unnamed_475
Caption: The 20**1**  Supplementary tables
Genes (38): SMOC1, PPP1R8, HKDC1, TMEM97, PLAT, SCP2, EVI5, YWHAB, HR, IDI1, FGF13, TGFB1, ABCD3, GNAI3, MDK, ELOA, UROS, NCOA7, SRXN1, TP53, ARHGDIG, GCNT2, TLE3, EZH1, RER1, ATP6V1H, SLC25A28, BCL2L2, CDCA2, NDUFB8, MAPK8IP2, ATRX, WASF2, MDH1, LCAT, L1CAM, PCLAF, GABBR1

Column: 41598_2020_77777_MOESM1_ESM.xlsx-Supplementary_Table_3-Unnamed_476
Caption: The 20**1**  Supplementary tables
Genes (43): IDI1, NEGR1, TUBGCP2, STAM, VASP, SPRY4, AURKB, ABI1, DOCK9, YWHAB, CDCA2, NLGN2, ATP6V1E1, SLC25A28, DST, BCL2L2, RER1, NCOA7, CDKAL1, BUB3, ABCD3, WASF2, ELOA, IGFBP2, B4GALT2, TYRO3, DLG5, TGFB1, GOT1, SF3A3, CHI3L1, POLQ, MDK, TMEM97, CCR1, KIF5C, SRXN1, LCAT, MRTO4, MAPK8IP2, KCNIP2, SMOC1, SERTAD3

Column: 41598_2020_77777_MOESM1_ESM.xlsx-Supplementary_Table_3-Unnamed_477
Caption: The 20**1**  Supplementary tables
Genes (53): CHI3L1, SNAP91, CDKAL1, SGMS1, CDCA2, BCL10, ETHE1, NFYC, CHEK1, SDC1, ARHGDIG, SMOC1, CDC6, BMP2, GCNT2, CCR1, HR, KIF3C, ELOA, FGF13, BUB3, HS3ST1, ATP6V1E1, PES1, TLX1, ATRX, MTF2, ABCD3, SF3A3, VASP, PEF1, TLE3, TMEM97, EVI5, DBT, NEGR1, TYMS, AURKA, POLR1D, YWHAB, UBE2I, RABEP1, ABI1, XRCC2, CAPZB, L1CAM, AKR1A1, DOCK9, MOV10, HDAC5, E2F7, GOT1, TSPO

Column: 41598_2020_77777_MOESM1_ESM.xlsx-Supplementary_Table_3-Unnamed_478
Caption: The 20**1**  Supplementary tables
Genes (33): NCOA7, VASP, IGFBP2, KCNIP2, XRCC2, RICTOR, SHC3, HS3ST1, AURKA, NDUFB8, DOCK9, B4GALT2, BCL2L2, TMEM97, SLC25A28, CYBB, DST, CCNE1, RAD54L, IDI1, BUB3, ITPK1, POLR1D, CDKAL1, BMP2, SRXN1, NUMA1, LCAT, HKDC1, HR, ABCD3, KIF5C, SF3A3

Column: 41598_2020_77777_MOESM1_ESM.xlsx-Supplementary_Table_3-Unnamed_479
Caption: The 20**1**  Supplementary tables
Genes (28): B4GALT2, MOV10, BCL2L2, CDKAL1, PPP1R8, HEY1, ABI1, AAAS, PEF1, PES1, XRCC2, ITPK1, HS3ST1, DLG5, L1CAM, CAPZB, FSTL1, ATP6V1E1, NUMA1, KIF3C, NEGR1, ARHGDIG, ABCD3, SRXN1, RICTOR, VASP, GOT1, EPB41

Column: 41598_2020_77777_MOESM1_ESM.xlsx-Supplementary_Table_3-Unnamed_480
Caption: The 20**1**  Supplementary tables
Genes (28): SLC25A28, RIPK2, MRTO4, BMP2, GOT1, ARHGDIG, EVI5, BUB3, POLR1D, ATP6V0A1, BCL2L2, PSMB2, DOCK9, HS3ST1, TMEM97, PES1, ITPK1, PTPN6, ELOA, PCLAF, DBT, NDUFB8, PEF1, FSTL1, CDCA2, KCNIP2, ABCD3, VASP

Column: 41598_2020_77777_MOESM1_ESM.xlsx-Supplementary_Table_3-Unnamed_481
Caption: The 20**1**  Supplementary tables
Genes (28): RICTOR, CDCA2, RABEP1, UROS, RAD54L, NUMA1, B4GALT2, NEGR1, TP53, ATP6V0A1, FGF13, ITPK1, PCLAF, ID4, CDKAL1, RER1, DLG4, NCOA7, GABBR1, GNAI3, PLAT, ELOA, GCNT2, SLC25A28, CYCS, BCL2L2, ABCD3, TMEM97

Column: 41598_2020_77777_MOESM1_ESM.xlsx-Supplementary_Table_3-Unnamed_482
Caption: The 20**1**  Supplementary tables
Genes (38): SRXN1, NOTCH2, ITPK1, VASP, PCLAF, TLX1, MDH1, BCL2L2, POLR1D, IGFBP2, NUMA1, GABBR1, SLC25A28, NDUFB8, EPB41, HDAC1, HEY1, ABI1, PSMB2, RER1, BUB3, HKDC1, CHEK1, ABCD3, NLGN2, KCNIP2, EZH1, NEGR1, FGF13, CCR1, AAAS, CDKAL1, NCOA7, GCNT2, STAM, PTTG1, TGFB1, ID4

Column: 41598_2020_77777_MOESM1_ESM.xlsx-Supplementary_Table_3-Unnamed_483
Caption: The 20**1**  Supplementary tables
Genes (43): CDKAL1, SMC4, UROS, TLE3, TGFB1, NCOA7, MTF2, PCLAF, GUCY1A1, SERTAD3, ITPK1, AKR1A1, KIF5C, ATP6V1E1, EVI5, ETHE1, ABI1, SHC3, GNAI3, NOTCH2, GABBR1, DTL, NUMA1, AAAS, DOP1A, TP53, IGFBP2, PTTG1, NDUFB8, B4GALT2, MOV10, CCR1, TUBB, MAPK9, CYBB, NLGN2, LCAT, KIF3C, MRTO4, TMEM97, PES1, IDI1, TYMS

Column: 41598_2020_77777_MOESM1_ESM.xlsx-Supplementary_Table_3-Unnamed_484
Caption: The 20**1**  Supplementary tables
Genes (48): SRXN1, TGFB1, TYMS, TUBB, YWHAB, EVI5, RBL1, STAM, GNAI3, CDKAL1, PSENEN, MTF2, DST, BCL10, NEGR1, ID4, EPB41, CLP1, SPRY4, GCNT2, GABBR1, RAD54L, ETHE1, DBT, WDR37, DOCK9, CDCA2, HKDC1, PLAT, CYBB, PSMB2, CYCS, PCLAF, SERTAD3, HDAC5, HR, F2RL1, SLC25A28, CHI3L1, DLG4, ABCD3, BMP2, HS3ST1, TUBGCP2, NCOA7, BUB3, E2F7, ABI1

Column: 41598_2020_77777_MOESM1_ESM.xlsx-Supplementary_Table_3-Unnamed_485
Caption: The 20**1**  Supplementary tables
Genes (33): UBE2I, DLG4, IGFBP2, WASF2, DOCK9, PCNA, SPRY4, PCLAF, GCNT2, TYMS, MOV10, CCNB2, DBT, PPP1R8, B4GALT2, AKR1A1, TUBGCP2, SERTAD3, NUMA1, HKDC1, ITPK1, FGF13, ATP6V1E1, HR, ABI1, PSMB2, RIT1, BCL2L2, ID4, CDCA2, TGFB1, L1CAM, NLGN2

Column: 41598_2020_77777_MOESM1_ESM.xlsx-Supplementary_Table_3-Unnamed_486
Caption: The 20**1**  Supplementary tables
Genes (28): AAAS, UROS, MDH1, GCNT2, MRTO4, FSTL1, KIF18A, CAPZB, ABI1, CYCS, SF3A3, ID4, DBT, NUMA1, DTL, E2F7, PPP1R8, ITPK1, DLG4, SPRY4, TP53, ATP6V1E1, FGF13, TYRO3, POLQ, DOCK9, BCL2L2, B4GALT2

Column: 41598_2020_77777_MOESM1_ESM.xlsx-Supplementary_Table_3-Unnamed_487
Caption: The 20**1**  Supplementary tables
Genes (28): CDCA2, NCSTN, PCLAF, SRXN1, TYMS, TLX1, TYRO3, CYCS, FSTL1, DBT, GNAI3, RICTOR, AURKA, FGF13, DOCK9, MAPK9, B4GALT2, SLC25A28, ID4, ITPK1, H2AX, SERTAD3, DLG5, NDUFB8, L1CAM, TP53, ATP6V1E1, ETHE1

Column: 41598_2020_77777_MOESM1_ESM.xlsx-Supplementary_Table_3-Unnamed_488
Caption: The 20**1**  Supplementary tables
Genes (48): POLQ, STAM, TGFB1, EPB41, NFYC, DOCK9, PTPN6, PCLAF, YWHAB, B4GALT2, CCR1, BMP2, CAPZB, PLAT, ELOA, GABBR1, NUMA1, MRTO4, KIF18A, SCP2, ABCD3, CDKAL1, PES1, HDAC1, DST, NOTCH2, SLC25A28, VASP, SRXN1, TMEM97, GOT1, TP53, BUB3, PLK1, RABEP1, GNAI3, ARHGDIG, NEGR1, SHC3, TYMS, KIF3C, NDUFB8, POLR1D, HR, LCAT, DLG4, SMOC1, SERTAD3

Column: 41598_2020_77777_MOESM1_ESM.xlsx-Supplementary_Table_3-Unnamed_489
Caption: The 20**1**  Supplementary tables
Genes (33): EVI5, KIF5C, TMEM97, CYCS, WASF2, DLG5, GCNT2, RAD54L, TGFB1, ITPK1, DTNB, CDKAL1, E2F7, AAAS, DOCK9, BCL2L2, BUB3, SF3A3, PSENEN, PCLAF, KIF18A, POLQ, TUBB, SRXN1, PLAT, ABCB9, CCNB2, HDAC1, SERTAD3, NCOA7, NUMA1, B4GALT2, SHC3

Column: 41598_2020_77777_MOESM1_ESM.xlsx-Supplementary_Table_3-Unnamed_490
Caption: The 20**1**  Supplementary tables
Genes (43): RIPK2, PPP1R8, NDUFB8, MDK, DST, ATP6V1E1, ATP6V0A1, KCNIP2, RAD54L, SHC3, DBT, BUB3, RRM2, SF3A3, E2F7, SDC1, TYRO3, GOT1, L1CAM, CCR1, HK2, MOV10, DOCK9, GNAI3, NLGN2, PLAT, FSTL1, VASP, NUMA1, HKDC1, PES1, HDAC5, SPRY4, PLK1, SLC25A28, ITPK1, ARHGDIG, SERTAD3, KIF5C, B4GALT2, CAPZB, PCNA, DTNB

Column: 41598_2020_77777_MOESM1_ESM.xlsx-Supplementary_Table_3-Unnamed_491
Caption: The 20**1**  Supplementary tables
Genes (28): ABCD3, VASP, SHC3, MRTO4, PES1, DLG4, KCNIP2, GNAI3, GUCY1A1, TP53, MTF2, ATP6V1E1, ITPK1, CCNB2, POLR1D, NLGN2, CHI3L1, EVI5, DTL, ARHGDIG, IGFBP2, MOV10, SF3A3, PPP1R8, TLX1, ABI1, GOT1, DLG5

Column: 41598_2020_77777_MOESM1_ESM.xlsx-Supplementary_Table_3-Unnamed_492
Caption: The 20**1**  Supplementary tables
Genes (43): ETHE1, CYCS, SF3A3, ABCD3, RABEP1, B4GALT2, DBT, SLC25A28, MAPK9, SMOC1, GPR132, PPP1R8, BMP2, CDCA2, TYMS, ELOA, SERTAD3, AKR1A1, CCR1, TUBB, ID4, ATP6V1E1, SRXN1, SCP2, EVI5, ITPK1, EPB41, DOCK9, TP53, BCL2L2, RBL1, DST, ARHGDIG, ATP6V1H, PES1, FSTL1, STAM, RIPK2, KCNIP2, DLG4, TMEM97, GABBR1, POSTN

Column: 41598_2020_77777_MOESM1_ESM.xlsx-Supplementary_Table_3-Unnamed_493
Caption: The 20**1**  Supplementary tables
Genes (48): NDUFB8, DLG4, PCLAF, POLQ, RIPK2, ID4, HR, DNAJC12, AAAS, CCR1, BMP2, B4GALT2, RER1, AKR1A1, UROS, ATRX, DBT, NCOA7, TGFB1, ATP6V1E1, SERTAD3, CHEK1, RAD54L, BCL10, PPP1R8, DST, XRCC2, PSMB2, E2F7, AURKA, HS3ST1, SNAP91, CAPZB, NEGR1, SLC25A28, ITPK1, HDAC1, SRXN1, L1CAM, MAPK9, NOTCH2, TYRO3, NLGN2, SHC3, NUMA1, EPB41, HKDC1, BUB3

Column: 41598_2020_77777_MOESM1_ESM.xlsx-Supplementary_Table_3-Unnamed_494
Caption: The 20**1**  Supplementary tables
Genes (28): AAAS, CDCA2, TUBB, ABCD3, EPB41, XRCC2, PSMB2, NCOA7, VASP, AKR1A1, SRXN1, GOT1, PCLAF, NLGN2, BUB3, ARHGDIG, HR, MAPK8IP2, SGMS1, DLG5, RICTOR, BCL2L2, CCNE1, ATP6V0A1, TYMS, DOCK9, MRTO4, NUMA1

Column: 41598_2020_77777_MOESM1_ESM.xlsx-Supplementary_Table_3-Unnamed_495
Caption: The 20**1**  Supplementary tables
Genes (38): CAPZB, DLG5, MAPK9, ABI1, TGFB1, ABCB9, SGMS1, EVI5, GABBR1, SRXN1, HMMR, HDAC1, SLC25A28, BCL10, RER1, ABCD3, TLX1, NUMA1, DOCK9, MAPK8IP2, BUB3, FSTL1, PES1, ELOA, KCNIP2, CDCA2, AKR1A1, CDKAL1, RAD54L, TP53, PLK1, NLGN2, ITPK1, NOTCH2, DST, HR, ATP6V1E1, CHI3L1

Column: 41598_2020_77777_MOESM1_ESM.xlsx-Supplementary_Table_3-Unnamed_496
Caption: The 20**1**  Supplementary tables
Genes (33): KCNIP2, ABCB9, PLAT, ID4, PCLAF, TMEM97, DLG4, CAPZB, BUB3, TGFB1, PES1, ATP6V1H, MDK, PPP1R8, BCL10, RAD54L, STEAP3, SMC4, SGMS1, HS3ST1, MRTO4, DOCK9, DTNB, GOT1, PLK1, PSMB2, ARHGDIG, POSTN, HDAC5, TYMS, NLGN2, SHC3, DLG5

Column: 41598_2020_77777_MOESM1_ESM.xlsx-Supplementary_Table_3-Unnamed_497
Caption: The 20**1**  Supplementary tables
Genes (33): MDH1, TAF12, IGFBP2, ABI1, TLX1, SMOC1, CDCA2, DLG4, RICTOR, DOCK9, PCLAF, ELOA, DTL, NEGR1, UBE2I, CYCS, B4GALT2, VASP, TP53, ATP6V1E1, AAAS, MRTO4, COL3A1, TUBGCP2, PTPN6, BUB3, GABBR1, GCNT2, FGF13, SF3A3, NUMA1, MOV10, HR

Column: 41598_2020_77777_MOESM1_ESM.xlsx-Supplementary_Table_3-Unnamed_498
Caption: The 20**1**  Supplementary tables
Genes (53): WDR37, ETHE1, FGF13, TYMS, NUMA1, DTNB, RICTOR, SMC4, COL3A1, PCNA, ABCB9, POLQ, DTL, UROS, YWHAB, DAP, HR, TMEM97, ASPM, MRTO4, NDUFB8, STAM, TGFB1, MOV10, SERTAD3, PES1, CYBB, PLK1, AKR1A1, HEY1, OAT, GABBR1, RRM2, BUB3, VASP, ID4, SGMS1, TAF12, RBL1, MAPK8IP2, SHC3, DLG5, BCL10, HK2, STEAP3, ABI1, FSTL1, GUCY1A1, ATP6V1E1, SNAP91, MDH1, PEF1, ATP6V0A1

Column: 41598_2020_77777_MOESM1_ESM.xlsx-Supplementary_Table_3-Unnamed_499
Caption: The 20**1**  Supplementary tables
Genes (38): POLR1D, L1CAM, PEF1, TUBB, TLE3, PES1, SRXN1, DBT, AAAS, CDKAL1, TMEM97, DOCK9, PLAT, DTL, GOT1, ABI1, SLC25A28, SMC4, B4GALT2, SF3A3, HS3ST1, GUCY1A1, GCNT2, TP53, NLGN2, ITPK1, EVI5, VASP, ARHGDIG, SERTAD3, NEGR1, MRTO4, NUMA1, GNAI3, IGFBP2, DLG4, RICTOR, STAM

Column: 41598_2020_77777_MOESM1_ESM.xlsx-Supplementary_Table_3-Unnamed_500
Caption: The 20**1**  Supplementary tables
Genes (38): TGFB1, NOTCH2, SNAP91, EPB41, GOT1, ABCD3, GNAI3, CCR1, PSENEN, GCNT2, SPRY4, NEGR1, LCAT, TYMS, NDUFB8, PCLAF, UBE2I, TP53, ITPK1, DLG4, RER1, HDAC1, ABI1, NCOA7, H2AX, RABEP1, CCNB2, VASP, POLQ, NFYC, NLGN2, WDR37, AKR1A1, CDCA2, TUBGCP2, RBL1, TMEM97, AAAS

Column: 41598_2020_77777_MOESM1_ESM.xlsx-Supplementary_Table_3-Unnamed_501
Caption: The 20**1**  Supplementary tables
Genes (43): RICTOR, BUB3, ATP6V1E1, ATRX, ABI1, CLP1, YWHAB, GABBR1, DTL, SHC3, SGMS1, MRTO4, ETHE1, TUBGCP2, HKDC1, RBL1, ATP6V0A1, PTPN6, WDR37, DBT, STEAP3, MOV10, HR, DST, BCL2L2, BCL10, B4GALT2, PEF1, MDH1, ELOA, PLK1, HEY1, MAPK8IP2, ID4, NOTCH2, CCNB2, POLQ, TYMS, PLAT, SCP2, CHEK1, VASP, GNAI3
